Paper: PMC8459510
Source: Rummagene, which extracts columns of genes from supplementary tables. Genes are given as human symbols even where the study used another organism, and not in the table's order.

Column: 41256_2021_221_MOESM1_ESM.docx-5-Willingness_to_pay_2
Caption: The survey consisted of two custom questionnaires (Additional file **1**)  Additional file 1. Survey questionnaires
Genes (6): C6, C3, C7, C2, C5, C4A
